Paper: PMC8183621
Source: Rummagene, which extracts columns of genes from supplementary tables. Genes are given as human symbols even where the study used another organism, and not in the table's order.

Column: EC-21-0083.nxml--Gene
Caption: severe short stature and skeletal impairments affecting the spine, metaphyses and epiphyses (only SEMD) (**Table 1**)  Novel genetic defects underlying SMD and SEMDAIFM1BGNCOL27A1EXTL3FN1HSPA9IARS2LTBP3NANSPISDRPL13RSPRY1SGMS2TONSLTRIP11UFSP2
Genes (16): IARS2 FN1 TONSL NANS RSPRY1 SGMS2 COL27A1 TRIP11 BGN EXTL3 RPL13 LTBP3 AIFM1 HSPA9 UFSP2 PISD
